Paper: PMC8213373
Gene lists read by software from the paper's tables and supplementary files (Rummagene). Names were converted to human gene symbols, whatever the organism studied; row order is not kept.

Column: Table_1.docx-1-List_of_genes_positively_associated_with_IL6ST_expression_r_0_75_2
Caption: under review. Nonetheless, for clarity, the clinico-demographical characteristics of the subjects are presented in **Supplementary Table 1**  Click here for additional data file
Genes (174): AAMP ABHD3 ABLIM1 ACOX1 ACTN2 ADD3 ADM ALAS1 ALDH5A1 AP1S2 APLP2 ARAF ARG2 ARHGAP35 ARHGAP5 ARMCX2 ARPC1B ATXN7 BCL2 BCL6 BLCAP BTG2 CCR7 CD63 CDC14A CHD1L CHD9 CHRNA1 CHST10 CLCN4 CLK2 CLSTN1 CNN2 CSF2RB DAZAP2 DDHD2 DENND1C DHRS3 DHX34 DLG3 DOK1 EDF1 EGR1 EIF4G3 ENO2 EOLA1 FAM216A FAS FGA FGFR1 FUCA1 GAB2 GATA2 GATA3 GCNT3 GJB1 GNAI2 GSE1 GSTM2 GUSB GYG1 HBB HEPH HERC1 HOMER1 HOXB2 HPCA HSD3B1 HSPA6 HSPA8 HSPD1 IFNAR2 IL10RA IL32 IL6 IL9R ILRUN IMPDH2 IQSEC1 ITGA1 ITGA2 ITGAE ITGAX ITGB5 ITM2B ITPKB JCHAIN KDSR KRT16 LAIR1 LDLRAD4 LGMN LPXN LTBP4 METTL3 MMP10 MOGS MTREX MTX3 MXD1 MYB MYO1F MYRIP NCF4 NCOA6 NCSTN NDUFS5 NEDD8 NELL2 NEMF NFATC3 NFRKB NOL4 OCLN PAICS PASK PATJ PCNX1 PDE4A PGR PHTF2 PIM1 PLAT PLCB1 PMEPA1 POLD3 PPIL2 PPP2R2C PPP3CA PRKAR2A PSMF1 PTPN18 PTPN9 QSOX1 RBM15B RHOBTB2 RNF103 RNF40 RPS10 RPS6KA5 RXRG SALL2 SEMA3E SEPTIN8 SETMAR SH3BP5 SLC20A1 SLC25A20 SLC34A1 SORBS2 SPCS2 SRSF9 ST6GALNAC6 STATH STK38 STK4 TAF4B TCEA2 TCF7 TFCP2 TGFBR1 TGOLN2 THNSL1 TK2 TMEM59 TPM4 TSEN15 TTN TXK UTRN VAV3 VPS45 VTI1B YKT6

Column: Table_1.docx-1-List_of_genes_positively_associated_with_IL6ST_expression_r_0_75_3
Caption: under review. Nonetheless, for clarity, the clinico-demographical characteristics of the subjects are presented in **Supplementary Table 1**  Click here for additional data file
Genes (103): ABHD3 ACOX1 ADD3 ALAS1 AP1S2 APLP2 ARAF ARG2 ARHGAP35 ARPC1B BCL2 BLCAP BTG2 CD63 CDC14A CHD1L CHD9 CHST10 CLK2 CLSTN1 CNN2 CSF2RB DAZAP2 DENND1C DLG3 DOK1 EDF1 EGR1 EIF4G3 EOLA1 FAS FUCA1 GAB2 GATA2 GATA3 GNAI2 GSE1 GSTM2 GUSB GYG1 HBB HEPH HERC1 IL10RA IL32 IL6 IL9R ILRUN IQSEC1 ITGA1 ITGAX ITGB5 ITM2B LAIR1 LGMN LPXN METTL3 MOGS MXD1 MYO1F NCF4 NCOA6 NCSTN NDUFS5 NEDD8 NEMF NFATC3 PCNX1 PDE4A PHTF2 PIM1 PPP3CA PRKAR2A PTPN18 PTPN9 QSOX1 RBM15B RHOBTB2 RNF103 RPS6KA5 SEPTIN8 SH3BP5 SLC20A1 SLC25A20 SLC34A1 SPCS2 SRSF9 STATH STK38 STK4 TFCP2 TGFBR1 TGOLN2 TK2 TMEM59 TPM4 TSEN15 TTN UTRN VAV3 VPS45 VTI1B YKT6
